Paper: PMC2640357 (part 1 of 10)
Gene lists read by software from the paper's tables and supplementary files (Rummagene). Names were converted to human gene symbols, whatever the organism studied; row order is not kept.

Column: 1471-2105-10-42-S2.xls-Sheet1-exp0_breast; 1471-2105-10-42-S1.xls-Sheet1-exp0_breast
Caption: eight different types of cancer, thus applicable to cancers in general [see Additional file **2**]  Additional file 2Top 2000 diverse cancer candidate control genes. Excel file containing top 2000 genes as resulted from combining the eight different types of cancer from the EXPO data set  Click here for file
Genes (1925): EXOSC10 MRRF RPL35A HEXA PRKRA ARL2BP SDCBP COPZ1 RPRD1B GAK TOMM20 FICD HAUS3 SUPT7L PEX11B TMEM14C UTP11 POLR3B ADNP ATXN10 HEXB SRP54 MAGEF1 HNRNPH3 PSMB7 SLC35B3 PPCS UBR2 CASP7 HDHD2 PRPF38A SLC66A2 CSDE1 VPS29 NFE2L1 ZCCHC3 TRAP1 EIF2AK4 CSNK2B B2M HNRNPA1 RCC2 RPLP1 STRAP ARMCX5 PPP4R1 MCUR1 HINT2 CTBP2 GABARAP BAG3 KANSL2 RBMX2 LEPROT SUPT5H NOSIP EIF3G COX16 TMEM43 LYSMD3 DDB1 GAR1 ANAPC13 UFC1 CWC15 MRPL47 TRIM26 CMTM6 OBI1 LRRC47 ATXN2 ATG9A COX4I1 INTS8 ISCU TBC1D10B IMP3 ATP6V0E1 ISCA2 SHPRH ARL8B SDHA SSR4 ATAD1 CLPP ANKMY2 SQOR XKR5 FASTKD1 SLC35F5 PSMB2 CTDSP1 TMEM39A YWHAG PRORP EEF1B2 WDR12 EIF3M TTC31 CTCF RBM23 CCAR1 TBC1D9B SART1 GDI1 SNRNP35 TYW3 SHOC2 ZW10 ATRAID SDHB SLC26A11 RIOX1 STX18 RWDD1 BLOC1S2 SERBP1 XPO6 AREL1 HMGCL NIT2 SUMO3 SNRPD2 TXNDC17 AP5M1 LSM14A MGRN1 VPS8 GOLGA4 BIRC2 WDR47 INTS3 CNBP CDK5RAP3 SIRT2 ELOF1 MRPL41 MAPK3 DNM1L YARS1 C2orf42 THOC7 ATP5MG TSFM RFC1 ARPC5L KCMF1 THAP11 TBCA MRPL36 ADSS2 SH3GLB1 IGFBP7 RNF34 CRY1 GUK1 ZNF32 ARMCX3 LRRC8D DDX50 RPS16 C1D SLC35D4 CCM2 IRF2BPL EIF2B1 OS9 RBM28 ATF4 PSMD1 MRPL16 NARS1 HYAL2 GTF2H1 TMEM14B PPP2R5E RPP14 RTN4 MRPL18 SF3A3 TRIM41 DCUN1D5 GABARAPL2 VBP1 RRP36 WDR45B NDUFA13 SNRPA LSM10 ANXA5 CHTF8 COPS6 SAMM50 CIAO2A PPIP5K2 RPL26 SLIRP TSNAX POP4 RIC8A ELP4 PANK2 CRLF3 CLK2 RPL36A CYB561D2 VAMP8 KIF3B MRPL14 CZIB ATG14 CSRP1 CCDC50 RPL19 HELZ COX10 PANK4 OSGEP PPP3CB RPS17 MTCH1 LIPT1 TMEM147 TXNDC11 CTR9 ACTR3 METTL22 AHCYL1 USP14 ZNF143 CNN2 RPAIN FAM234A RPS7 RBPJ ZNHIT3 SUPT20H MRPS35 GTF3C3 RAC1 SMARCB1 ATP5MC2 HLA-E BLCAP RXYLT1 DYNC1I2 MKNK1 DCTPP1 TPRG1L COX7B ELAC2 RPL15 STX12 FAM50A PNMA1 THUMPD1 CHCHD1 MED15 SNRPB2 LGTN COPB1 EXTL2 ARHGEF18 CUL2 KRTCAP2 RHBDD1 SNW1 SMPD4 BMS1 MLH1 MYL6B CENPC MTPN FHIP2A GSKIP RAB13 DUSP11 SP2 RPS24 POGZ ZCCHC17 ARPC2 ZNFX1 TXN2 VDAC2 KCTD10 CCNH PTTG1IP INTS14 MYG1 PFDN5 COPS4 U2AF1 RNF13 MRPS11 KXD1 MEPCE SLC38A2 RPL34 MAP4K3 TMEM87A TERF2IP ALKBH6 TSPYL1 PFKL NXF1 NT5C3B RPS28 RPS5 VIM NGDN RPL31 KATNA1 ZC3H14 MYL6 TRAPPC3 IRF3 TAF9 AATF SRSF7 CETN3 SSB ATMIN GOLM2 TEX2 EIF4EBP2 DERL2 HGS NUP85 RTCA VPS11 CFAP20 CIAO2B SLC71A1 MCTS1 GLB1 UTP14C NUP153 PSMG3 KHDC4 RPL12 MTX2 ABCB7 RNF5 CTDSP2 FAM53C FAM13B STARD3NL IMMT NUP107 RRAGC RNH1 FNTA HLA-A POP5 FHIP1B CNDP2 TRIM39 RPS11 RNF149 MMUT PSME2 YME1L1 LSM7 HDLBP CD63 PELO MCUB IARS1 PCBP2 SURF1 RPA2 HMGXB4 LSM8 CRADD CD2AP EIF3A MRM2 NUP214 THAP7 SRP68 ATP23 NDUFS4 SRSF4 STX8 FANCL ZBTB11 SELENOK ZSCAN29 PABPN1 WDSUB1 DIABLO AAMP ZNF384 RBM5 FNBP4 WDR83OS MRPL45 STN1 GNL3 BTAF1 DDX56 NCK2 PSMC1 NDUFB3 BTBD6 NDUFA3 QRICH1 SYAP1 LETMD1 LCMT2 GET1 TSPYL4 SPCS2 TMEM184B DHRS7 PGRMC2 STOML2 CCT4 BABAM1 POLR2H SCP2 NDUFAB1 ABRAXAS2 EXOSC8 LRRC40 JOSD1 NUP37 PNPLA8 NSUN5 TBL2 PMS1 FAM8A1 IGBP1 ACADM STX4 EMC3 CCDC86 SEC61B PPP2R3C CYB5R1 MRPL54 PPWD1 ANAPC16 GNG5 GBF1 TTC19 EIF2B2 DDX5 RPS4X SEPTIN7 CWC27 TMEM183A BLOC1S1 DDX1 RAN ZNF622 DHX32 GCSH GLRX5 KDM3A RBM12 EIF4B SLC4A1AP RBM3 OAT SCYL1 TAF7 ARHGEF3 UBA5 RBBP7 PRPF8 HECA EXOC1 ACADVL C5orf15 PPP1CB SH3GL1 DAD1 TOMM40 TRAPPC8 SARNP HARS2 GNPDA1 C12orf43 CIB1 RPL13A CHSY1 RLF XRCC6 LEPROTL1 ZNF274 SEPHS2 TMSB10 SUMO2 CCNB1IP1 GPN1 SNX3 HMGN2 FIS1 DPM1 TCERG1 PPP1R2 EIF3H ATP5MK CCNC YY1 DAP3 NSRP1 CCDC51 BCAS2 PSMA1 ARL5A LTA4H CHAMP1 GLO1 UBXN2A NDUFB9 PMF1 BRD3 TUFM ACAD9 TLK2 RAB11FIP5 SLC25A6 NOP58 ATP2A2 BBS2 RUVBL2 MAK16 NFKBIA DENR TIPARP NDUFV2 NDUFB5 ALDH9A1 DHX33 NDUFB2 NRDC ZNF195 GPX4 PPP2R2A SPTAN1 EBPL MNT ILKAP CLTA SPPL2A GCN1 CS FAM53B DCTN3 WDR73 SND1 PDHA1 PSMA6 TBP PPP1R35 NEDD8 EEF1G SMIM7 PUS3 S100PBP DCP1B PPP1R15B RWDD4 NOA1 ERP29 FBXO21 TCF12 SUMO4 UQCC2 RAB8A TVP23B EIF2A ACTR10 VKORC1 MAT2B TGOLN2 TPT1 ANXA2 HAUS2 FBXL12 RNF103 MICOS13 UQCRH PPIA MKRN1 HIF1A DDX59 CUL1 NDUFB8 APEX1 SCAF8 SDR39U1 RPL23 CPSF4 RPS20 PHF13 TRIT1 ZNF33A VPS25 ANP32B R3HDM1 RPL30 CHCHD2 AARS2 AQR VMA22 COA6 GTF2A2 SLC35A1 SNAP47 ITGAE FAM193A PUM1 SEC22B LZTR1 HMG20A POLR1H ZMPSTE24 FOXJ2 TDP2 SLBP MRPL1 LYPLAL1 MRPL23 FBXL3 RANBP2 VPS45 MRPL53 CYBC1 MZT2B RABGAP1 MDH2 XRCC5 CCDC127 RPS10 LSM3 NIPSNAP2 TCF20 UBE2I JAGN1 DBR1 TTC1 RRP8 OARD1 FEZ2 HLTF DUSP28 CLOCK SUCLG1 UBE2E1 TOPBP1 BANP NIPA2 KDM1A TMEM42 PLD2 COX20 BTG1 QTRT2 EIF1B CYB5R4 PIAS1 ZNHIT6 UXT PRDM4 LCMT1 NUDT9 TMEM184C PIP5K1C PSMB4 DDX47 ATP6V1B2 HERPUD1 SETD7 NAXE TMX2 COMMD8 APTX ACTR1B FEM1A KDM2B GTF2H5 BOD1 RNPEP PRDX5 DYM TMEM167B ERMARD PRDX3 CDIPT AIMP2 ANKRD54 SERINC3 ANKRD13A DYNLL1 OXA1L ZDHHC3 SRP14 ADRM1 ZFC3H1 PABPC3 KIAA2013 UQCRQ TATDN1 CLTC CYFIP1 C2CD5 UBE2D3 RGS19 TOP2B UBE4A RPS26 HNRNPA2B1 UBE2A CYREN DHRS1 SSR2 H3-3A COPS5 SRP72 IAH1 MFF TWF2 SCFD1 MANF MRPL39 ST13 RPS15A EEFSEC IMPDH2 SHQ1 PPP1R7 EFTUD2 RPL11 ZNF410 ATP5F1A HPRT1 SHLD2 MGST2 NIF3L1 TMED9 DNAJB11 PARK7 UQCRC2 SNF8 DUSP22 RPS6 RBX1 BFAR VEZF1 BIN3 PIGP SMAP1 MRPS24 EDF1 SELENOS ATP5PD ALG2 STX10 LRPPRC MEA1 PTS RPS18 LRPAP1 ZBTB2 PSMD6 NUDCD3 MRPL24 GYG1 TAF10 CLASP1 NUP54 SRSF2 RPS8 KATNIP MARCHF5 NDUFA6 PRIMPOL RPS27 TMEM109 FAN1 TFG NDUFA9 STAM PCGF6 RETREG2 SEC11A WDR3 ANKRD49 DYNLT3 PSMA2 PPP6R1 ATP6V1F INIP BUD31 COQ10B NDUFAF2 SNX9 STRIP1 CLIC1 EPM2AIP1 HNRNPR EIF3F BRMS1 IER5 SIRT1 EID2 EIF4ENIF1 MTO1 TMEM69 COMMD7 CHD8 RDH14 PSMA4 UBE2D4 DNPEP ANKRD27 INTS12 C12orf57 COXFA4 BPHL PHF8 NELFB ZCCHC8 TARBP2 EIF4A3 LAMTOR1 RPL37 HEXD PPIL3 MTR UBE2R2 NDUFS5 ECD VARS2 ACTG1 PINK1 PSMD2 ZNF558 CGRRF1 MMGT1 RPS12 FBXW4 COPRS USPL1 TYW1 LHFPL2 CSTPP1 DPP8 GCC2 ENY2 NOP10 UBC SMIM12 TBC1D14 TSG101 NDUFB11 SERPINB6 ADPRS MED19 CYTH2 ZNF562 RAF1 EAPP YY1AP1 SNX6 KDSR HBP1 AMPD2 UQCRC1 CUTC IFNGR2 ATP5MJ DMTF1 ARPC3 FAM156A C11orf68 SDHD HNRNPH2 EEF1AKMT3 CERS5 MOAP1 RPS6KC1 CBX3 FAM3C RABEPK AP3S1 ATF7IP WDR70 CASP9 PSMD14 BTBD10 YAE1 CALM2 HADHB ATP5F1E RSRP1 CRAMP1 CHMP5 BAZ1B ZNHIT1 VCF1 RUSC1 NT5C2 SS18L2 NDUFA10 CDK2AP1 CMTR1 ZFYVE27 RPL24 USP4 POLR3E SPG21 NDUFA12 NECAP2 ATOX1 GNPTG DNMT1 YIF1A RPL36AL NUP35 ATP13A1 PPP1R8 FMR1 RTF2 SMNDC1 PABPC1 CMPK1 DPAGT1 ARAF PUF60 COX7A2L OXSM CREG1 MRPL40 ARFGAP2 MFAP1 ATP6V1E1 UAP1 CD81 TARDBP SLC61A1 EIF3K NDUFB10 GARRE1 SYVN1 TMEM263 STAMBP RUFY1 CALCOCO1 ZZZ3 WASHC3 ADAR SLC25A46 STK24 DENND10 MIS12 PREB PDIA5 IQSEC1 RPL37A CLSTN1 ATP1A1 EIF1AX CPSF3 AGK NISCH EIF2AK3 RAB2B PRR13 JKAMP DRG1 NDUFAF5 BANF1 SARAF MRPS27 CCNI IMP4 VPS4A RPL4 BUD13 HMGN4 CAST POT1 UPF3B SLC30A9 NOP56 NELFA BAG6 NDUFB1 VAMP7 FUNDC2 SLK PWP1 VOPP1 SKP1 PMPCA JTB PHF11 COG2 COX11 TMEM14A PDIA3 BCS1L RAD17 PCBP1 AP2S1 CTSO THUMPD2 SELENOF TALDO1 SMARCD2 AUP1 COMMD3 SCLY MOB4 SURF4 HNRNPK SYF2 DCTN6 FBXO42 POLR2I NDUFB6 URM1 PPP6C CENATAC NCOA4 KTN1 NCSTN SUMF1 GNB1 RTCB TSTD2 HSD17B4 MAP3K11 RPLP2 NOP53 BRK1 DECR1 XPC RNF130 RPL27A TRIAP1 NDEL1 UNC50 CDKN2AIP GOLPH3 MTMR14 PSMG2 TMEM9 DROSHA STXBP3 HSD17B7 SCAP GLRX2 PARP1 PARL MRFAP1L1 CFAP36 RPL14 TMEM208 MTCH2 LAPTM4A SLC20A1 AHSA1 HDHD5 DOLPP1 ATP1B3 RBM39 NUB1 P4HA2 FNBP1L UTP3 TCEA1 MED29 RNF20 SLC35A5 RNF11 EXOSC7 NAE1 SLC25A20 NCOR1 CCDC28A ORMDL2 CCNG1 CEBPZ SOD1 IL10RB SERTAD2 ARMCX6 MICU2 CAPN2 CRLS1 YTHDF1 PIGF EMC2 TCF25 COX5A IPO13 NPLOC4 MAD2L1BP FBXO34 CLPX FBXO30 RPL9 UBL5 PCMTD2 DEK ATG101 NDUFA2 EEF2 CCNQ ERGIC3 ZMAT2 POLR1D UPRT MRPL17 INTS9 CHMP2B ITGAV REPS1 MAEA SF3B2 TENT4A ANAPC15 ZCRB1 HPF1 TAF6 MPHOSPH10 DDRGK1 COA3 SLC49A4 TMEM41B PMPCB ANKS1A TMBIM4 CFAP298 ROMO1 PCK2 TCTN3 NAA10 LEMD3 RPL13 AKR1B1 TMBIM6 TSEN34 TSC1 HYPK BORCS7 MANBAL TJP2 RHOT1 RPL17 GTF3C6 TUBB4B INTS13 LRRC37B ADO RPL8 LMAN2L IER3IP1 RPL5 MRPL46 ATP5MC1 ALG5 NOL7 DUS1L ZBTB9 CCDC90B LAMP2 ILK ARL6IP5 TM2D3 NDUFC1 SEC13 HK1 RPL32 MRPL20 NPTN CDK4 UQCRB MACO1 RAB7A BAZ2B KIFBP C18orf21 SRP9 FBH1 AAR2 TOMM70 SMARCE1 PHAF1 COPB2 GHITM CRBN RPL29 PRDX4 ASNSD1 RPL18A CAP1 POLR2G COA4 PIGT LMBR1L BTF3L4 RPS15 TMEM115 BCL10 COX8A TNIP1 SMYD2 NDFIP1 PUM2 USP7 ALDH7A1 HMGN1 MRPL3 SACM1L EIF3C CDC26 NDUFA11 URGCP PFDN2 HEATR5B FNBP1 HIVEP1 CAND1 MRPL33 PSMA5 MRPL49 RPL3 NUDC YJU2B MGST3 SNX2 METTL3 MEN1 RPS13 SRSF9 MED11 UPF3A SEC22A SLC12A7 RNF139 KYAT3 SUPV3L1 COX7C RABGEF1 TMEM59 CDC123 HINT1 NUBP1 OSBPL9 VPS26A USP15 ARHGEF10L H2AZ2 MRPL22 RPL39 TPRKB TOR1A UQCRFS1 TUBA1C MUS81 EXT2 CYRIB HS1BP3 REXO4 METTL9 ATP6V1G1 VPS36 TRIM32 BNIP3L GTF2IRD1 PHIP DENND6A MAML1 HMGN3 EIF6 THOC2 RPF1 OXNAD1 EIF3D RPRD2 CRTC3 APMAP AKR1A1 VPS4B RBM6 GUCD1 NSMCE2 MPC1 CDC23 EIF2B5 PIK3C3 IDH3B TEX10 CHMP2A ATP6AP2 ZRANB2 RPN2 ANXA7 GRHPR TXNDC12 RRAGA TMED10 UGP2 SMARCC2 STUB1 KARS1 HDAC3 NOC3L TRIR TSR2 HNRNPDL UFSP2 GTF2B PSME1 METAP1 SEC31A ERH PJA1 RPL10A NHP2 WBP2 RPL23A SRSF3 PTP4A2 PCF11 TMEM128 EIF2B4 SLTM SRSF5 DNAJA3 RPLP0 HNRNPA0 UBAP2 EIF4A1 CBLB RPA3 CUTA HNRNPLL DYNLRB1 GOLGB1 UBQLN2 PCID2 MMADHC RAB1B PJA2 TMA7 TMEM50A DRAM2 FBXW9 ARCN1 RMDN3 DNAJA1 MDH1 MPG USP8 TMEM248 MRPS6 PHF10 GORASP1 SHISA5 YTHDF2 RNF4 MTDH THAP12 TMEM258 ATP5F1C CCT8 PKIG ZMYM4 MTIF2 ANXA4 KCTD18 MTREX TOMM7 IER2 UBP1 PIGU RPP25L YWHAB RANBP6 RBM4B ZDHHC16 ATP5PF INPP5E HAT1 COG5 COPS2 SEC24C NDUFS6 INO80E TBC1D15 SNAPIN SERF2 PRPF38B MRPL32 HMBS SNRNP200 MICU1 UTP6 AKR7A2 PLRG1 RPS27A USP11 CCDC32 ZNF766 TMEM60 MRPS22 FRA10AC1 BABAM2 FAM162A DPF2 GGNBP2 DYNLT1 NOP14 BOLA2 PITPNB FBL NDUFV1 PCNP R3HDM2 NDUFA8 TTLL5 ACAA1 CABIN1 MAPK6 PLEKHJ1 BOLA3 LRP10 DDX27 RPS25 MTIF3 GPBP1L1 ATP5PB SEC24B PNPT1 TRAPPC2L RAB32 ZDHHC7 CDC16 KANSL1 SUCO DENND5A UIMC1 GPBP1 PDCD10 SDF4 RNF115 UBR4 EIF4H UROD BET1 DHX16 ACVR1 UBB KLF10 KHDRBS1 TOMM34 MYD88 UBTD2 RACK1 TFIP11 ZDHHC6 C11orf58 XPA STARD7 MTHFD1 PGM2 KAT8 SRBD1 ANAPC10 SLC35B2 TMX3 FBXO7 MCU NRM CTNNBL1 EMC4 SLC25A5 UBR7 NDUFS3 GPKOW PDHB SPAG7 DENND4C MORC3 NDUFB4 TRMT10C CBX1 TMEM126B COQ5 TYK2 FDPS BRPF1 CTDNEP1 SUN1 PARN GLT8D1 CHMP7 SERINC1 LONP1 ATP6V1D BUD23 MTA3 DCAF12 PPP2CA ATG4A FKBP3 ATP6V1H RBMX XPOT LSM6 STAU1 GSTO1 DHX29 MRM3 DNAJC2 TXNL1 SEC61G UBA1 RPL21 UBA52 RBM15B TAF15 ATP5MF PSMB6 PRPF18 SKIC2 CYSTM1 RTRAF ANKHD1 EIF3E PSMA3 RNF10 PSMD12 SRP19 LRRFIP1 WDR45 SNRPD3 CYB561A3 HMCES NUCLEOLIN ENTR1 CIAPIN1 RPS19BP1 SF3B5 RPS3A GNPAT GTF2E1 CCT6A SPCS1 UQCR10 CKLF SELENOW SMURF2 EPC2 METTL5 TINF2 VTI1B RPS29 NDUFS2 TBK1 PLOD3 FASTKD3 ATP5ME GOLGA5 CCT3 CCT7 DCP1A CNEP1R1 COMMD1 CNOT11 ZFAND5 DNTTIP2 SCAMP3 ZFYVE16 MFSD1 NELFE SMIM19 UBR5 SUSD6 RAP1B NCOA6 RSPRY1 ATP5F1B SSBP1 IK TSLIG3A TM9SF2 CNPY2 CHORDC1 NKAP CUEDC2 PSMD7 RAB21 PPA1 NAP1L1 YIPF6 TSLIG1 TUSC1 TOR1B FIBP ZNF263 COX6B1 MALSU1 HSD17B12 FARS2 SNRPC C1orf52 PACSIN2 PTGES3 XPO1 MPLKIP SNRK LMBRD1 RPL41 DCTN2 DR1 MPST WDR26 MARK3 MORF4L1 ZRSR2 WSB2 BIRC6 TNFRSF1A CCDC12 LUC7L2 SAP130 PIH1D1 DAZAP1 OPA1 CHCHD3 SMARCAD1 CLNS1A BMI1 OSTC IFT20 COX6A1 NIT1 SIN3A PIGA RPL27 CNOT2 RGL2 CLPTM1L EMC6 ARMC1 PSMC6 PSMB1 LAMTOR3 KGD4 CLP1 SRSF11 YWHAQ ZFP1 NT5C3A P3H1 AP2M1 IARS2 SNUPN SCNM1 TRA2A BECN1 ZNF451 PDCD6 ZNF189 UTP18 PRCP VCP KRT10 FN3KRP PDCL3 NTAN1 TASOR NOL11 TIMM10 SCAMP2 PI4K2B RPP30 EEIG1 DCK TTC27 POLR2B TMEM167A MTX1 USP3 GSTK1 PIGG GRSF1 SUCLG2 RFT1 ZNF664 PARP16 HAUS4 FSAF1 TXNDC5 SNRNP70 C9orf78 RPL35 CLK1 SCAND1 WDR44 VPS54 TRIM44 SNRNP27 WSB1 COX5B RMC1 NSMCE1 OSER1 ABCF1 EMC7 RAB9A MBD4 SDAD1 VPS16 KRCC1 RALY FAM32A NSA2 RPIA C19orf53 TRMT112 NDUFB7 ABCE1 PRPSAP1 ZC3HC1 ZNF212 VPS52 MRPS14 ALS2 RTL6 IVNS1ABP NFU1 ZFYVE26 GPN2 RNF135 NFKB1 PRDX6 ZNF627 USP13 PIK3R4 UHRF2 AP2B1 TIMM13 PPP1CC RPL38 RPL6 ERCC3 POU2F1 UBE2Q2 ERBIN TIMM8B ECHS1 EIF2AK1 LAMTOR5 RPL7 PSMC5 GLG1 ANAPC4 EBNA1BP2 COX14 MYDGF SF3B6 LARP7 YBEY XKR8 SPATS2L WDR37 CAPZA1 CDAN1 RPS21 CHRAC1 ZBTB5 TXNDC9 PARP4 ZNF207 ZNF16 EEF1D RAB10 IMPA1 UFD1 DYNC1LI2 HSBP1 ARL6IP1 BTBD1 TXN PDCD7 RAP1A ACP2 SERP1 NOL8 FAU HSD17B10 NUDCD2 CNIH1 GORASP2 PDZD11 RNF7 OXSR1 OFD1 YPEL5 TUBA1B AMY2B ESYT1 TRIM28 EIF3L CLK3 MRFAP1 RNF111 RPP21 TARS1 STAG2 DVL1 ZMIZ1 HARS1 MMS19 TNS3 HSPE1 E2F6 SRPK1 TMEM50B SAAL1 COX18 BCAP31 FASTKD5 ALG6 TIMM9 FTSJ3 STAG1 FBXO25 PPT1 DERA EI24 EIF4A2 TFB2M NGLY1 CAMLG RBM4 MAP2K1 SAT2 ZSCAN21 EPS15 GTPBP10 PSMC2 LDHA PIM3 SNRPG UBE2V2 TRIP12 THOC1 NSUN3 PHF2 BRI3 COPS3 NKRF HNRNPM ATIC HAX1 RPL26L1 SLC25A3 MRPS31 MICOS10 UBA3 IBTK GUSB GALNT11 PEBP1 RNASEH1 ITGB3BP SEC11C PHB2 EIF3I PRICKLE4 NME4 C1orf122 COPS7A NDUFA5 F8A1 SUCLA2 RSL24D1 KLHDC2 CETN2 MAP1LC3B NACA FTH1 AP4B1 HDAC1 TMEM126A TNPO1 VMP1 ZNF35 WDR7 GPN3 COX7A2 AARS1 SLU7 TRIP4 DEDD2 TRAPPC4 C14orf119 KIAA1191 RNF40 ERCC5 ANKRD10 ZC3H15 CTSH RIN2 ERLEC1 AIDA ETF1 PPP6R3 MORF4L2 ABHD16A AFTPH ARPC5 MRPS33 TMEM185A

Column: 1471-2105-10-42-S2.xls-Sheet1-exp0_prostate
Genes (1936): HSD17B10 NAXE CNOT11 ATIC RNF11 CAPZA1 TAF11 ATP5F1C HPF1 PFDN5 HEXB DHX16 RNF139 RCN1 ALAS1 HSCB RNASEH1 H2AZ1 SMYD2 MACF1 SEC13 SSBP1 RNH1 SUPT5H ATP5MC1 PIGT CLSTN1 DCP1B SLC35A5 OCIAD2 PRDM4 TMEM126B ERMP1 RPP21 FBXL3 COA4 MRPL46 PPIL3 DROSHA DDX59 RANBP6 TSPYL1 COG2 RPS11 AP3S1 JARID2 FAU C1orf52 MTRF1L DDX27 C1D USP8 SUMO2 CS NGRN FAM193A UBR5 PTDSS1 DHX29 VPS28 SNF8 OSTC SDF2 CPEB2 UBE2F COPS7A SEC11A NDUFB6 SMAD4 SRSF7 HBP1 MRPL18 FAM53B ANKRD17 COPS6 PSMC5 BABAM1 FIS1 EIF6 NUP85 PSMA1 EMC6 SNRPA IL10RB SLIRP RRP8 GTF3C3 UBE2I OXSR1 GCC2 MRPL45 BCS1L TMEM109 SMAP2 ZNF700 PCF11 CIAO2A RMDN3 LRPPRC TRIM26 WDR26 PANK2 BNIP3L ANKS1A BMI1 RAP1B NT5C3B MAT2B SPG21 CFAP68 IK PCMTD1 CMPK1 RPS12 UBA5 RBBP7 RBPJ COX7A2L TMEM147 SRSF9 UXT ATP6V0E1 VPS16 SUCLG2 NDUFS6 C12orf43 PCBP4 ATRAID SUN2 LDHA SAE1 ADIPOR2 CENATAC ISCA2 KMT2E ZFAND5 PSMB1 NECAP2 OS9 HSD17B7 DYNLT1 DENND4C WDR45 RMND5B HPRT1 ZNF136 NSUN5 DEK ARF5 TSLIG1 FBXW4 NDUFA2 MRPL3 IFT88 SMARCB1 SERPINB6 ZSCAN18 NRDC RPL41 PQBP1 MRPL33 SSB PABPN1 NCSTN KCMF1 VRK2 HNRNPM TXN2 DDRGK1 EAPP PCNP COX7C SDF4 CRNKL1 EMC4 UHRF2 LRRC37B SDCBP SMURF2 GNB1 DENR ARL4A TALDO1 VEZF1 RPL37A SCAMP3 PIH1D1 RCN2 GORASP2 TTC14 SLC25A5 NELFE HSBP1 QRICH1 RPS27 MDH1 NACA CHMP2A TSR2 VKORC1 RAB9A FAM8A1 SKP1 SIRT1 COMMD1 COX4I1 RAB10 TOR1A ATP6V1D FNBP1L PUS3 XPOT MNT ARFGAP3 SMARCC2 MPHOSPH10 SSR4 ATP13A1 CPSF4 COX8A TMEM14A DNAJA1 RAB21 C11orf68 MMGT1 BTBD1 MRPL20 RAB13 TCF25 EIF4A3 EEF1B2 SETMAR TNPO1 BAZ2B ZNF622 TRIM28 RRM2B RTF2 LAGE3 MAP7D1 UBP1 DPCD CETN2 ATP6V0B TTI1 PSMB5 LMAN2L IARS2 SEC61B TSNAX LAMTOR3 COQ9 VOPP1 C1orf122 ZNF12 RPS18 TMEM167A NUFIP2 NFU1 UQCRC2 CCDC92 EI24 RWDD4 BMS1 FBXW5 PGK1 NUB1 SNRPD2 SACM1L METAP1 ACAD9 TMBIM4 EIF3A CRLF3 UNC50 PPP2CA CRLS1 AHSA1 PUM1 AMPD2 RPL19 ZNF665 PPP3CB PSMA3 HYAL2 TSPAN31 EBNA1BP2 ECH1 SSRP1 PMS1 HEATR5B VPS11 HYPK GTF2IRD1 PSMB4 TCEAL8 SCAMP2 STXBP3 ANAPC15 HARS2 AASDHPPT ATP6V1G1 GINM1 GOLM2 CLPP BOLA2 ACSS2 CALM2 ZC3H15 SCAND1 MRPS35 PSMA7 PPT1 HDHD2 DNAJC1 SLC35B2 TRIM41 CMTM6 ATP5MK WWP1 SUMO4 RNF115 LRRC59 ATP5F1B PREPL TMEM126A SLC71A1 DEDD2 NOL11 EIF4ENIF1 MFAP1 EIF3H PDHB P4HTM GALNT11 PFKM PPIH LTA4H MPHOSPH6 ETHE1 OSER1 DYNC1I2 STAG1 PRDX5 SPPL2A ACTR1B ATP5MG RPL37 ZHX2 GAK TM9SF1 ANKRD13A AIG1 SRXN1 ALG2 PPP1CB ATP5F1A EIF1B MPLKIP TAF9 CNPY2 ARHGEF18 COX11 RABGAP1 RNF14 ADO AIMP2 VAMP7 CUL4A MORF4L2 SNX27 PSMC1 ERH TMX4 ZNF586 NDUFA1 EIF3D FIBP PHF10 EIF3F SLC25A38 HNRNPC TAF7 SEC31A PPA1 RPAIN GBE1 MICU2 COG4 ISCU WDR73 QNG1 MFF RPL5 LEMD3 PNN PSAP NUP37 TYW3 SAP130 C18orf21 POP4 HADHB CETN3 POLR2B RNF13 SART1 BAD MAEA BLOC1S1 SLBP TXN PSMD6 SLC25A3 PSMD7 GNPTG CSDE1 THOC2 EIF4EBP2 SH3GLB1 MTERF3 MRPL47 POP5 MKRN1 PDCL3 RASA1 UQCRH DDX5 PPP2R1A CUTA FPGT ETFRF1 NDUFA12 DAD1 ANKRD27 NSMCE4A TMX2 PDZD11 PSMD2 MANF COPS5 POLR1D SUZ12 RIC8A ADPRS VPS29 IDH3B EXOSC10 RTN4 ACTR3 NDUFV1 HNRNPA2B1 FDPS PTRH2 SNUPN PRCP SAT2 ZBTB11 BAZ1B CD99 MYDGF CCND3 FAM114A2 ATP5MF EIF2S1 UBB PSMA6 UBL5 TCERG1 RPS4X SLC25A20 PSME2 ACYP2 GPBP1L1 CRYBG3 PPP6R3 DECR1 COX6A1 DAP3 MUS81 FSAF1 PPP1R8 TMEM208 TBC1D14 UBTD2 UROD DNAJA3 WDR83OS PSMA2 APEH GPBP1 CEP170B PDHX EIF4A1 NRBP2 TGOLN2 FN3KRP TLK2 RPS27A RPL39 TMEM9 NDUFS5 RPL36A POLE3 GOLGA4 NDUFA13 PGRMC2 MTCH2 SDHD AGL CNIH4 VDAC2 ENY2 GPI PMPCA TRAPPC2L RNF5 TXNDC5 RPL3 DYNLL1 BLOC1S2 TPI1 DOLPP1 ZNF512 MTCH1 BAG6 SLC12A7 ACVR1 NDUFA10 UXS1 ADCY6 RWDD1 GTF2B BUD23 AP2M1 NXF1 SLC30A9 RSPRY1 NSUN4 NDUFA5 CLPX NCOR1 POT1 XPO1 APTX MRPS7 NDUFA6 UFC1 RPL8 STAM CHSY1 TERF2IP EIF2AK3 PRPF38A TTC19 RAB11FIP5 SHOC2 COX6C OPA1 DDX10 AATF PITRM1 NDUFAB1 CAP1 PRPF3 PFDN2 ASH1L DPP8 BTAF1 RPL30 MMUT RPL38 VCF1 TMEM258 CSE1L SEPHS2 ZFYVE16 ECD ACO1 PTK2 HNRNPLL NUDT5 ANXA5 TCTN3 HEXD POLR2K ARL8B DCAF6 SLC61A1 AMY2B SMIM19 PARL FHIP1B DCTPP1 SF3B3 RPL35A TOGARAM1 STRAP NAT10 EIF4A2 TTC1 EIF2AK4 XPA PITPNB FAM117A NSUN2 UBA52 TMEM184B PCNA ITGAE MICOS10 LRRFIP1 XPR1 ZNHIT3 RNF135 FNTA NDUFA3 VMP1 UQCRB RPL34 CDC123 C2orf42 CTSO HGS GMPR2 CREB3 C19orf53 UQCR10 KATNA1 TIMM10 PTGES3 PMPCB MCTS1 COMMD8 CHCHD4 MRPL21 RPLP2 WDR45B PPIA KIAA1191 SPCS1 PFDN4 CCNB1IP1 NAT9 RPS5 MAP2K1 POLD2 PAPSS1 SLK IPO5 NOC3L PARK7 HINT2 VTA1 ATP6AP2 MTDH SUCLA2 PBX3 SYAP1 RPP25L PRICKLE4 OXA1L FAM162A EEF2 COX14 ERAL1 GNPAT MFSD1 DYNLRB1 MGST2 RPP38 CRADD KDM2B SRP19 PUM2 HAUS2 PRKCSH RNF44 CTCF TJP2 CLTC SELENOF NASP ZDHHC6 ARV1 YES1 ERGIC2 MPG GORASP1 C6orf120 RPS3A NFE2L1 ABHD16A UBXN2A ZMAT2 PI4KB UBC ZZZ3 ACTR10 NDUFB4 PRR13 TM2D3 ATOX1 THOC1 ARL6IP1 ZCRB1 TENT4A PUF60 HMGCL PJA2 COPB1 KRT10 XRCC5 RPLP1 ZDHHC16 FANCL SEC24C TMEM248 SHISA5 SF3B6 TUSC1 TXNDC12 MPC1 SNRPG HNRNPA1 SERINC3 C12orf57 CDK4 UBAP2 NOL8 RPN2 ABL1 MGME1 EDF1 CYSTM1 PSMD12 KYAT3 YWHAQ YY1AP1 KHDRBS1 REEP5 CYTH2 CAPN7 NARS1 TBCA IFNGR2 ARAF XPC THAP12 BIRC2 CALCOCO1 NUP35 IRF3 WASHC5 IER3IP1 EIF2B2 TMED10 PPP4R3B SYF2 SETBP1 NDUFAF3 ZCCHC3 WASHC3 SMARCD2 APMAP FAN1 BTF3L4 DCAF12 GLRX5 KLHL8 MANBAL PSMB6 PGM1 YARS1 KIFBP ECHS1 MLH1 KLHDC3 PDCD6IP RAB8A IMP3 NCOA6 SP2 MAGEF1 SRP9 TIMM9 SLC35B3 SAMM50 PEX11B ARL5A STX17 RPF1 FAM20B NUP153 ACBD6 EIF3G EPM2AIP1 SNRPC UBE2G1 UBR2 DCTN3 ARPC2 SF3B4 DERL2 PINK1 BET1 PIAS1 EBPL CHMP2B ZNF627 INIP TRAP1 TMEM59 R3HDM2 C11orf58 IMP4 VPS4A UBE2Z ADAR EMC7 FYTTD1 CHTF8 P2RX4 SDHA EPS15 MRPS31 ZNF514 CCT4 TOP2B TPRG1L CDC23 PACSIN2 GRN SNRNP35 RBX1 CNEP1R1 SELENOS CAMLG KIAA2013 NDUFB3 LEPROT RPL13 RSL24D1 PPP1R7 RNF34 BUD31 CHORDC1 PWP1 TBPL1 PABPC3 ATP5PO INTS8 NDUFB2 RPL26 C2CD2 EIF2B1 CDC37 SUMO3 H3-3A NDUFV2 TBC1D10B BTBD6 ZNF706 AQR BCAS2 NPTN SUCLG1 MRPL14 TARS1 FAM50A ARPC5L COX16 EXT2 FKBP3 RPL14 MAF1 ZNF626 IQSEC1 INTS3 ACOT13 UQCRQ CCDC12 TOB1 SETD7 CIAO2B RACK1 SNRNP200 LSM1 COX5A HDAC3 MRPL32 RAB40B MAPK6 HSPA14 CAST KAT2A DENND10 MYG1 FHIP2A MRPL24 YIF1A TRIR UBR4 JOSD1 INTS13 TVP23B PPP2R5E DAAM1 ATP6V0D1 MED17 TUBA1C RHOT1 HMGB2 DYNC1LI1 KAT8 NDUFC1 ATP5PD TUBB FTSJ3 MRPL36 NDUFS2 PAXIP1 HNRNPR NUDCD2 AARS1 USP38 NSA2 FUCA2 CRBN DHX40 TBCB RAF1 TPT1 TMEM128 UBE2E2 YAE1 CSNK1D SLC35D4 ATP5PB CASP7 NOP58 NSMCE2 EIF2A POLR2E PSMC3 UTP11 MCUR1 ERGIC3 PRPSAP2 HMGN2 EXOSC8 RLF RPL24 SEPTIN7 VPS4B NDUFA9 SLC4A1AP ZNF274 PANK4 PTTG1IP SUPT7L FBXO7 MRPL27 PSME3IP1 RPL27 ERCC5 LITAF KANSL1 FAM156A YPEL5 VPS52 LARP7 STX18 POLR2I UBR7 HNRNPH3 TAF10 JAGN1 RAB2B ARCN1 SNX9 RRAGC MARCHF6 PDCD7 MTPN STUB1 TATDN1 ZNF766 CKAP5 DDX50 TUT4 WDR70 EIF3E BOD1 ABHD17A SLC25A32 VBP1 GPN1 ANP32B ARMCX6 HARS1 FUNDC1 CDK5RAP3 HSPE1 APIP LSM10 CTR9 MRPL40 ATP5MJ JKAMP ZNF302 NGDN EMG1 ASNSD1 RPL10A CZIB LGTN GPX4 MRPL10 EIF3K NUP205 NELFA UBA3 MAML1 RNF103 HMGXB4 ERLEC1 STRIP1 PLOD1 MRPS21 ZBTB5 CTDSP1 RPL6 TRIM39 FUCA1 FUNDC2 ZFC3H1 GAR1 DNAJC9 DRG1 OCIAD1 LETMD1 FADD RBM6 GRAMD2B TPRKB NCOA4 CIAPIN1 DHX30 LTAP1 USP14 TBK1 TOPBP1 EIF4H MKKS PCBP2 COPS3 CYP2R1 PARN RB1CC1 ERBIN TRIP12 LSM7 SMIM12 LAMTOR5 MRPL23 ZNF189 FAM53C KXD1 TMA7 PI4K2B MTR PCBP1 CLP1 RPS15A GCSH RBMX RPL29 PTPRK PDIA6 NUP107 ARL2BP SELENOW ATP6V1H PPCS ACAA1 PLRG1 PRPF38B RPS13 ZNF384 UQCRFS1 ZNF207 CTBP2 PSMD1 TRIM44 TMEM245 PARP4 SLTM RPL7 TSPYL2 ATP6V0C DCTN4 EMC2 MRPL53 DCTD RTCA KDM3A CYB5R1 THOC7 CHMP5 ZW10 SPAG7 NAE1 FBH1 SRP14 TSG101 PIP4K2C CSNK2B UBE2D3 ADD1 SCAF8 SCYL1 ZNF33A CTSA PSMD10 TOMM7 SLC25A46 ADRM1 TAF6 ABCE1 NDUFC2 POLR2G MBTPS1 PON2 VAMP8 TMEM87A UQCRC1 RMC1 TBC1D9 SDHB USP11 CDKN1B TBCC SUN1 UBE2E1 MRPL1 SLC25A6 LCMT1 VGLL4 PCGF2 LONP1 UTP18 LAMTOR2 DIABLO MRPL37 BEX3 SRSF5 PSMB3 DYNLT3 UBE2R2 MEA1 IARS1 COX5B CCNQ RPS6 TMEM14C DHX33 ZMIZ1 COX7A2 GPATCH4 SCP2 MRPL49 DDX1 UPF2 PSMA4 NECAP1 TENT4B ALDH9A1 FNBP4 NOA1 PLOD3 COA3 TM9SF2 RPL23A SMNDC1 LRP10 BCL10 SS18L2 HS1BP3 CUEDC2 RNPEP FASTKD5 SRP54 NUBP1 H2AZ2 SMAP1 ZMPSTE24 LAMTOR1 RAMAC ANXA11 ETF1 FOXJ2 RSRP1 MRFAP1 IFT46 TTC17 KANSL2 TUFM AFTPH SMARCE1 RTL6 RAN KATNIP EIF4E2 MTIF3 ACADVL METTL9 GDI1 RPS8 ANKHD1 PPP1CC SS18L1 SPCS2 ICMT INTS12 NOL7 SUCO GOT1 DPF2 COMMD3 USP7 PHC1 POLR3GL REPS1 GPAA1 UBQLN2 DNAJB11 RBM39 SEC24B SERF2 EIF3L GABARAP IFT20 EXOC1 RPL18A FBXO34 PHKB ZNF451 WSB1 CYFIP1 RDH14 MRPS24 RAB1B MRPL22 HNRNPF SNRNP25 PROSER1 AAR2 TRMT10C CSTPP1 MDH2 SLC38A2 TEX2 PCID2 RETREG2 AP2S1 TIMM8B GHITM GLA ATP5F1E BIRC6 TRIM56 TFIP11 ROMO1 NDUFS4 PITPNA APOO SARAF SPECC1L CCPG1 UBE2V2 SCMH1 PRPS2 UIMC1 SMIM14 RPL17 PSMD14 CFAP298 FBXO21 BLOC1S4 ATP2A2 SLC1A5 ADSL ARMCX3 ZRSR2 ATOSA COPS2 CGGBP1 ATP5PF NDEL1 TRIAP1 PLEKHA5 CHCHD1 COQ5 ALG6 OFD1 TRIP4 ECHDC2 GARRE1 TMEM184C MRPS9 AHCYL1 CTDSP2 RPL36AL YIPF6 NOP10 ARMC1 SLC25A11 RANBP9 NCK2 CERS2 RRAGA HINT1 KLHDC2 TECR RFXANK TXNDC11 VCP RNF20 PSMC6 C9orf85 RAB5IF RANBP2 IAH1 RTRAF APEX1 NPEPPS SERINC1 FBXL12 SNAP47 ATP1B3 MARCHF7 RPL35 SSR2 BECN1 EIF2B5 CFAP36 HSP90AA1 RAP1GDS1 HNRNPK PEA15 LYRM1 GAPDH NHP2 BCAP31 MRPL54 GTF2E2 NDUFA8 MRPS17 RPL11 SLU7 SRP68 SNRNP27 NDUFB1 MTHFD1 EIF3M ATP5ME CCNDBP1 LUC7L3 UFD1 PSMD8 VMA22 RPS16 COXFA4 TSTD2 DUSP11 GSTK1 GTF2H5 NEDD8 UTP6 C8orf33 PPM1D MED19 CCT7 EIF3I TMEM60 FICD SPATS2L PAF1 PPP2R3C DYNC1LI2 TMEM14B PHIP ANKRD46 TRAPPC4 HECA BRK1 USP33 RNASET2 TPD52L2 GLT8D1 KARS1 SUMF1 TMEM263 LMBRD1 CHMP4A PRPSAP1 HLTF ATXN10 PTOV1 CRYL1 EPC2 STK24 RPS19BP1 ZDHHC7 UTP4 MTIF2 CAND1 HAT1 COG1 GPX1 DYM LRRC47 CDIPT RIOX1 HMGN4 UCHL3 KGD4 ANAPC16 EEF1D SIRT2 DDX56 RBM5 ZNF410 TFG RNF7 PHAF1 ANAPC13 RPS17 TMEM50A CERS5 DCTN2 PPP6C EID2 PSME1 NAA10 DCUN1D5 RPL27A PTS MOB4 NUDCD3 PRDX3 SNW1 CRTC3 ZCCHC8 SELENOK KDM1A MRPL9 ACTR6 HDGF PRDX1 CBY1 TM2D2 CLPTM1L MRFAP1L1 COQ10B GRHPR STX8 PMF1 ZNF337 WIPF2 CDC16 CTSL SRSF4 LCMT2 TOMM70 RAB18 VPS26A GCN1 DDB1 NDUFB11 DNAJA2 UBE2Q2 USP3 TBC1D15 MOAP1 KDSR ZNHIT1 RPL12 RPL31 VPS45 RPL26L1 RUVBL2 CFAP20 F8A1 COPS4 RPS7 ARFGAP2 SF3B5 CLOCK ARF4 TXNDC17 HSD17B12 PNPO RUSC1 PSMB2 TMEM183A FSTL1 DENND6A NISCH AUP1 CHAMP1 PABPC1 CUL1 TSC1 UFSP2 MRPL48 SURF1 SNRNP70 PJA1 TMEM165 TCEA1 GOSR1 CCDC127 PIK3C3 SCFD1 ATP5MC2 MTMR6 PCMT1 COPZ1 ANAPC4 CIB1 HGH1 CWC15 VPS72 GNPDA1 LYSMD2 SERTAD2 PREB CKS1B FBL CCDC90B EMC3 ATF4 ZNF529 RTCB RAD23A PSMC2 PHF13 BABAM2 YY1 RPL4 DNAJC2 MPDZ SRSF3 PPP1R15B GCLC NGLY1 DPAGT1 BLCAP MRPL39 RNF111 NIPSNAP2 SERBP1 TBC1D9B COPB2 FASTKD3 PDCD10 EEF1G NOSIP U2AF1 ACO2 FMR1 PPP1R35 STARD7 CREG1 CLK3 DNAJC19 ALG5 KIAA0753 RHBDD1 ANKMY2 FAM120B SDR39U1 C14orf119 SARNP AP5M1 CWC27 LSM14A RPL23 MRPL13 GOT2 SCRIB EFTUD2 ZNF558 MTPAP CSTB TACO1 SNAPIN MRPS6 ZMYM4 POLR2F CNOT2 ERMARD KLHL9 SNRPB2 CLNS1A POLR3B TSLIG3A NELFB IMMT FAIM SNRPD3 TERF1 RPS29 IGBP1 TRAPPC8 ZNF83 PRDX6 ZNF562 PNPT1 HNRNPAB PLIN3 PPP4R1 CEBPZ GOLPH3 PSMB7 ETFA GLG1 TYW1 UGP2 CD63 KAT5 PAIP1 MCCC1 CPSF3 MMADHC FAM3C RPL21 IRF2BPL RNF4 SNRK MEPCE ANXA7 NUP214 GNL2 RPL15 PIGG YME1L1 TEX10 TBP ARPC3 MPST ADNP HNRNPH2 HMGN3 MYD88 CNIH1 MBD4 DCK C1GALT1C1 LRRC40 TSEN34 OARD1 CHD8 PABIR2 ATMIN ATP6V1F CFDP1 PCED1A RAB22A ZNF43 PDHA1 RPS20 NUP54 CKAP4 TBL2 SRSF2 STOML2 TMEM64 ESYT1 CMC2 TMBIM6 PHB2 BTBD3 ELOF1 C5orf15 FAM32A TXNL1 ILF2 RPLP0 XRCC6 ACTG1 CCNG1 DERA HEXA ARHGEF3 LAPTM4A RAE1 MKNK1 GSTO1 BANF1 ZNHIT6 AIMP1 DHRS1 HAX1 SDAD1 HSPA8 DBNL PDCD2 PSMA5 MAK16 CD81 TMED4 PRKRA MRPL16 IBTK XKR5 WDR81 FBXO42 CHCHD3 PSMF1 PRPF8 NDUFB9 KRCC1 YTHDF1 TXNDC15 CAPNS1 TCEAL4 WAC VTI1B HELZ MRPS30 GOLGB1 UBA1 CNBP WBP2 ZRANB2 ASH2L TUBB4B TRAPPC6B GUK1 TOMM20 KRTCAP2 SHLD2 ACAT1 ITFG1 UPRT TIMM23 RRP36 LSM3 PI4KA R3HDM1 USPL1 TRMT112 SLC49A4 NT5C3A CCT8 PDCD6 APPBP2 DIS3L TCF12 COX6B1 DUSP22 RAD21 GLB1 MORF4L1 KHDC4 NDUFS3 DNTTIP2 ALDOA C2CD5 KCTD18 JTB COPRS SKA2 SRPK1 LASP1 PSMD11 TRIT1 MYL6 ATG101 THTPA SNRPB MTMR14 DPM1 ACOT9 UBE2K VDAC3 TMEM135 CLTA CDK2AP1 DDX47 RAB1A STX12 GPN3 COX20 RBM23 RPP30 GOLGA5 STAMBP DENND5A MICU1 MTMR4 PRPF18 RPS15 SNRPF CBX1 CLASP1 HDHD5 TCF20 NIF3L1 GTF2A2 NXN SNX14 RCC2 RAC1 SF3A3 BFAR NUCLEOLIN RPL9 RBM4 COA6 TUBA1B ST13 SLC35B1 PSMG2 NDUFAF5 COP1 ABCF1 IGF2R UTP14C GPS2 ANKRD49 ATF7IP CCNI RNF149 AEBP2 CIRBP RPA2 CFL1 CCP110 MRPS14 PPME1 WDR3 CHCHD2 NECTIN2 NDFIP1 CCAR1 TMX3 NEK4 CGRRF1 NUDC SEC22B PRORP SMIM7 MTX1 CSTF3 SMG8 COX18 DDX41 RPIA DNM1L BBS2 EBAG9 TRPT1 C1orf198 MRPL15 CCT3 MIS12 OSBPL9 COX7B GABARAPL2 KAT7 ISOC1 MAP1LC3B CYREN NDUFB5 FEZ2 USP4 AACS YWHAB NIT1 CLIC1 ARL2 RGL2 EIF1AX RALY YTHDF2 PUM3 ARHGAP12 PPIE ATG14 HADH TXNDC9 RPL13A RPS24 GRSF1 PFN2 ZCCHC17 RPS21 LSM4 SEC61G CEP95 ZNF140 STX4 PPP1R2 TM2D1 ATP6V1E1 HK1 KIF3B TRAPPC5 HAUS1 NAGK DMTF1 TMEM167B GGNBP2 TMEM39A PABPC4 KDM5B YWHAG GNG5 ACTN4 RPS25 METTL5 MRM2 MALSU1 NSRP1 PIGP UBE4A USP13 ZC3H14 RPL32 ZNF32 CCT6A COMMD7
